Paper: PMC13787458
Gene lists read by software from the paper's tables and supplementary files (Rummagene). Names were converted to human gene symbols, whatever the organism studied; row order is not kept.

Column: v1.xml-Table_1-Name
Genes (12): ALDH18A1 COX4I1 PYCR1 HSPA8 EIF2A UQCRFS1 SDHA NDUFA9 MTHFD2 MT-CO1 UQCRC1 SHMT2
